Source: Rummagene, which extracts columns of genes from supplementary tables. Genes are given as human symbols even where the study used another organism, and not in the table's order.

Genes (6): METTL3 FTO METTL14 GAPDH ALKBH5 WTAP
Column: mbio.02214-24-s0001.pdf-0-GFP

Genes (7): METTL3 ALKBH5 GAPDH HDAC2 METTL14 FTO WTAP
Column: mbio.02214-24-s0001.pdf-0-Unnamed_0

Genes (1019): ZBTB14 EEIG2 LIPA MGA MARS1 PIK3R4 MPI EXO1 RBBP8 SLC25A22 PBRM1 RUNDC1 CLCN3 TSPYL5 TUSC3 TBCE CIZ1 UTP20 GARS1 NKRF ZDHHC8 TLNRD1 BRMS1 MAD1L1 MYH10 GATAD1 NUP153 CREB3 MON1B STARD3NL ELL TCF19 FOXP1 MBD1 NCLN MED10 TRIB2 BRIP1 PSMD14 NUP155 TEX19 CKAP5 MIA2 AMBRA1 WBP4 GGT7 PTCD1 CIC TPM4 FOCAD RBL1 MAPK1IP1L SAC3D1 RBM5 CAMK2D BTRC RXRB PRRC2A MAN2B1 SLC35B4 BUB1B CENPF ZRANB1 KNTC1 BRD3 TADA3 AZI2 TSPAN14 MIER2 ADPRM HERPUD2 ISG20 CCDC92 FANCA GPSM3 GUK1 ALDH4A1 SETD2 CHMP6 ITCH ARSA EFNA4 MIS18BP1 RAP2A PHIP ADPRS PHF19 HSDL1 MCAT GLMP MOCS1 CYFIP1 HNRNPDL LDLRAD4 MBTPS1 SEMA4D SLCO4A1 MED1 COX14 SP110 CRK RDH14 SRCAP TTK WDR3 LIX1L CSRNP2 HOXB3 WDR75 MSH5 POLH TFDP2 RBM33 SLC1A4 ZC3H7A CTBP1 ATF5 GBE1 MAGED4B RNF149 HUS1 NIT1 FERMT2 UBAC1 LDAH ABLIM1 ZXDC SHMT1 PPP1R12C LIAS RRP15 FNBP1 ACAD10 MYD88 NDE1 PRRC2B ALKBH5 PRKCH GSPT1 APOL2 LSG1 AP3D1 MGAT4A TBC1D2B TIMM22 PSME2 GNA12 HGH1 SLC25A37 RPE ITPR3 DGKQ PPFIBP1 GATD1 SH3TC1 PPP2R3B PRKCD MOSPD1 TBC1D15 NAXD PRPSAP1 DDIT3 SNX8 AP5B1 WBP1L POLR3B BTAF1 METTL2A MARCHF7 IFRD1 FAM111A CLPP LIG3 ABHD2 GNG2 EP400 TUG1 RHOT1 ELOA DVL3 UFD1 WDR82 PIK3CD EPHA3 B4GAT1 PTRH2 RPL30 SIPA1L1 ABL1 GOSR1 OTUB1 INVS TOX4 IFNAR2-IL10RB ZNF282 FAM168A NISCH PRKAA1 SMARCD1 PTER MED12L PNMA2 KMT2A TMEM237 CNOT2 B4GALT6 TMEM86B SIN3A KAT14 MYO10 TTLL1 TRPC4AP SMIM14 MAST3 SMIM3 CHD8 ACAD8 TRIM56 GGNBP2 CBLL1 GPANK1 PYGB EXO5 ASMTL TBCC GABARAPL1 RBM15B NOA1 CCDC32 STT3A LSS CACTIN ARID1B RCSD1 MED18 LMAN1 C6orf89 PSPH NFKB2 CAD URGCP-MRPS24 CPTP YEATS2 FYB1 AKIRIN2 CAMKK2 HLA-B GRAP FOXP4 PTGES2 TMX3 TMEM184B HADH STK4 EVI5L KDM6B CLK3 RAB8B DESI1 DVL2 DYRK1A ARHGAP30 PIGO PAFAH1B1 SHCBP1 NGDN PLEKHA3 MED16 MAP3K14 DCAF1 GTF3C2 GNE CNOT6 FIS1 PAXBP1 MIA3 B9D2 TAF3 ZZEF1 DDA1 WHR1 TBC1D9B BLTP2 KIF21B TMEM14C THAP12 SARS2 LPAR5 SLC25A42 TMEM181 NDUFAF6 KDM2A MON1A TYW2 KBTBD6 SLC9A8 CRBN SNRK TRIM35 MPV17 CLPX PHF20L1 CTDSPL MYO1D TATDN2 CDC50A NFYC GATB HNRNPA1L2 HMG20A ARHGEF2 RSAD1 ANKRD13A TIAM1 YLPM1 H6PD PXDN AGTPBP1 TBC1D10B KLF16 RFX8 MTA2 CDK13 MAN2B2 RBM48 RAC1 USO1 NAMPT IFNAR1 LYSMD1 MAP3K10 WDR59 CAPN15 SIPA1 ANAPC1 CTDSP2 NLRC3 ZNF195 ZDHHC20 ZNF668 GNAQ NRAS REEP2 ZGPAT EIF3J KIF5B GMIP SERPINB8 LAMP3 TRIM44 KIFC1 CYP26B1 PXK GEMIN4 EP300 NUDCD3 GPR107 RBM26 CLINT1 CARD11 KANSL3 SLC41A1 ARHGAP35 FBXO44 DDI2 EPOP ZNF146 SLC25A6 DHTKD1 ST3GAL2 NOLC1 PRKCA GOLGA4 EXTL3 PRPF3 RABEP1 NFE2L2 C18orf21 CHST10 PDE6B GNL3L CFAP298-TCP10L CDK9 PLEKHA8 RSBN1 CCNA2 ZNF839 RPS16 CPSF2 ZNF580 CLPTM1 SPRED2 HSPH1 PROSER1 SH3PXD2A SUPT5H RHPN1 BCL9 ZNF777 SSB CYREN CRADD TMEM127 TIPIN IRAG2 STAT1 CARS1 PHAX ACVR1B USP10 POLR3H MATR3 PIWIL4 KPNA6 CRAMP1 TTL CCDC82 UBXN7 ADO POLDIP2 POLR1F BTN3A1 MOB3A CREB1 KBTBD4 VPS11 ELK4 SAMD1 PIGN TOP2A TMEM33 DGKD YARS2 PIP5K1A ADD1 DAGLB GID8 CTNNAL1 LSM11 SUDS3 RFESD AKAP10 SNX19 RHOU TRIQK CCDC88C NCOA6 SLC39A9 RAB21 ARAF SRRM2 HIPK1 PDP1 ZNF3 KLF6 SIX5 LBHD1 GTF2A1 SAMD4B GLG1 ZNF317 UBTD2 ENOSF1 USP9X NFATC2IP KCTD5 SLC25A19 ZNF277 GGH LZIC ZNF710 SLBP RCC2 DERA MRI1 PPP2R5B GBF1 GALNS TDP2 HGSNAT C6orf47 NFATC1 RAB14 RAD51AP1 ELP1 NME7 RABGGTB FGFR1 DDX17 EIF2A ARPC4-TTLL3 SLC39A6 SIKE1 LRRC14 GGCX PTEN SYNRG EXOSC2 NUB1 POGLUT1 NAT14 SNAPC4 SNAP23 DNAAF10 POLE4 RNF213 BORA YKT6 PSKH1 DIDO1 ARIH1 SRGAP2 TRIM66 DGKA CDC42SE2 VIPAS39 CENPL TOR1AIP2 UBE2M NOL11 JADE2 MED8 SRSF4 MRPL48 ILKAP CACNB3 CHAF1B AK2 CST3 DPYSL2 EMC7 ABCF3 MTA1 NEMP2 HLCS PPP6R3 P2RY8 GIGYF2 RTL6 SMC2 CLIC4 MYO9B NOMO3 MTRFR MARK3 BCL2L1 SOD2 LRRFIP1 BRI3BP SLC9D1 LSM14A PPP1R15B TCF12 CLEC11A MSANTD2 GMPS PCIF1 INTS7 NCOR2 FBXL6 CALU LIMK2 GPATCH8 PI4KA TAF12 HPS4 HMBOX1 TMEM185B PMM1 B3GAT3 SLC35E2B ASRGL1 NINL BUD13 DENND5A PRPF19 TRMT10C ZNF48 C6orf120 BRD2 MTFR1L RPS29 APTX RCCD1 COQ10B LRP5 LANCL2 CNNM4 CEBPZ BRAP TCAIM CELF2 RIPK1 MED14 FLYWCH1 ADIPOR2 NVL ZBTB45 PEA15 DNM1 MEF2A TRNAU1AP EVL MICU1 MACF1 MDN1 FAR1 THRAP3 TACC1 NAIF1 FBXO25 CD6 FAT1 RNF111 POLR2G PRMT2 LIG1 ZNF687 ENGASE AKT1 PPM1F ZNF219 OGFR OGA TNRC6C SV2A CENPB IPO5 LRRC8A RNH1 TNPO2 HIF1AN RRP8 THAP3 DUSP18 ARPP21 FANCD2 IPO11 CRYBG1 KANSL2 TFRC TMEM115 SCN3A GART TM7SF2 ALG8 SCNM1 SEPTIN11 TOP1 WDR6 RCOR1 PLEKHG4 MED29 MYL5 RBM39 ATP2B4 RNF19A HES6 B4GALT4 HM13 SNW1 ACIN1 MPHOSPH8 NMD3 ACAP3 WSB1 TNPO1 CTNNA1 CD83 PASK PIMREG PGBD1 ANKS1A PAN2 HSPD1 OTULIN TM9SF4 WNK1 ANKZF1 SREBF1 WDR24 ZNF561 AIDA AP4B1 ZNF22 BOD1 UBOX5 SERTAD2 WDR11 INPP5K NDC80 MAP4K2 SEC63 CUL5 RBM25 NIN EPHX2 HERC4 BTN3A2 TGOLN2 NLRC5 RNMT EMB DBR1 TXLNG NEMP1 UBTF PMEPA1 CDC42SE1 NAA50 ASAP1 GORASP1 TPP1 INTS11 OXSM SUPT7L KANSL1 SPPL2B MVB12B CDCA8 THEMIS UBE2L3 PHRF1 UCK2 EHMT1 RAD17 SNRPD1 IKZF1 REXO4 MSANTD3-TMEFF1 USP37 UGGT1 B3GALT6 ORC1 RAPGEF1 NOL6 NDUFS2 FBXL15 MAGED2 PURA TARDBP DDIT4 ZNF691 UBR7 RAD52 ANKRD27 DDX21 TOMM70 ARL6IP5 ZNF646 RALGAPA2 SH3KBP1 SAP30L RNF168 PIAS1 ZC3H7B PIK3R1 PTPN7 C3orf38 NOD1 WDR33 CYTH1 NOTCH2 RANBP9 TMEM254 HEMK1 SUGP2 TTYH3 BCAS2 BLM IMPA1 CTNNBL1 TAF2 EFHC1 CDK12 ADCY7 COMMD10 TADA2B EPC1 IARS1 RGMB ACACA SLC10A3 CBX4 NCBP3 DNMT3A POLR1B CBX2 B3GNT2 MYADM TPRA1 UBR4 JADE1 SF3B3 REXO2 ATF7IP2 CCDC93 ATXN2 VAV2 DNM1L TANK ZDHHC13 FEM1A DGUOK ETFDH KAT8 XPOT CCZ1B SLC1A5 HMGN3 RMDN1 ITPKB DPAGT1 SEC24B MECP2 AZIN1 CARHSP1 PHF21A TSTD2 MBOAT7 MZB1 SNX13 SNX5 APPBP2 RANBP2 RPSA CD47 STXBP1 GPHRA ATP11C AP3B1 ATP2A2 E2F3 HCFC1 GFPT1 ICE2 MAFK SRSF11 PDS5A FOXN3 BAG2 HMX3 SLC37A1 YBEY PRPS2 CCNG1 GPN2 SP1 SHLD2 G3BP2 RNF31 ZFYVE1 ARID5B FRMD8 VPS8 BID CAMSAP1 ZFYVE26 LZTR1 MYO19 DOK1 U2SURP TMEM243 ZNF496 CISD3 CTDP1 LEPROTL1 MID1IP1 NAP1L4 IGHMBP2 WTAP DOT1L LMAN2L SMG7 AXIN1 MARF1 PARD3 HECTD4 PRPF4 PPP2R1B XPC GTF3A KCTD2 PUS7 ANKRD16 ZNF574 NR2C1 NASP FBXO42 LEMD3 XBP1 ATP11B BMP2K CKAP2 SIDT2 USP42 HSD17B12 AP1B1 ZNF862 ARID1A ATF7-NPFF TTLL4 KYAT3 BICD2 PAGR1 ADNP2 PNPLA6 GIMAP1-GIMAP5 KIF2C MAP1S CIAO3 PLCG1 SPTBN1 GALK2 MTMR4 GAS7 CDK5RAP2 CBL SHOC2 HEATR3 ATPAF1 DHFR CTR9 DCTN5 LYRM1 RAD54L KATNA1 RBM6 WDR4 FBXW2 PTPN6 PARP12 NAA25 NFATC3 TIAL1 RNF169 STK40 ASAH1 STIL CAPRIN1 DEDD2 KBTBD2 HJURP GNAI3 AGAP4 CREBZF HSPA1B ZNF740 NCOA1 DNAJC10 ZNF671 IDE TYW1 UTP3 FAM193B CBFA2T3 STOM ITPRIPL1 VCF1 GYS1 CACUL1 NBPF12 TIMELESS LZTS1 KLHL7 USP48 NOMO2 ANTXR1 PSIP1 GNS SP3 BBIP1 SPATA2L ATP11A TEX2 NSD2 KLHL20 CCNH LNPK PPP2R2A CALCOCO2 ZSCAN2 SLC68A1 POP4 MAVS CEP104 CCDC167 ZC3HAV1 PRRC1 PACSIN2 GSTM2 TBC1D14 HIBADH PSMB5 MOGS SYNGAP1 TRIM39 FBXW8 KDM3B XRRA1 VMP1 RBM4B KIAA0319L SRP68 NDST1 SEC16A STEAP1B CSNK1A1 PLEKHG2 DUSP3 SMCR8 NUMA1 KHNYN TEDC2 FOXO3B IFI16 MEX3A ZNF783 DAP
Column: mbio.02214-24-s0002.xlsx-m6A-SAC-seq-gene_name

Genes (886): LIAS SCN3A RNF149 SP1 NOLC1 RHOT1 PROSER1 PHF20L1 LIMK2 PSMB5 BRAP KPNA6 CBX4 YEATS2 TFDP2 TOP1 SARS2 CDC50A RBM25 PRRC1 EMC7 TIMM22 ATP11B LEMD3 CLIC4 MAGED2 PPP2R5B BAG2 CDK13 RANBP9 TACC1 LSG1 PGBD1 CREBZF CREB3 CTDSP2 HIPK1 NFE2L2 TEX19 NFATC2IP NLRC5 GID8 CYTH1 MGA LZTS1 DHFR RHPN1 ZDHHC8 XBP1 RCCD1 ITPR3 NDC80 TTYH3 PIK3R1 ITPRIPL1 NUMA1 KIF2C MPV17 UBR4 PEA15 HM13 ZRANB1 TOP2A GPATCH8 MRI1 TRPC4AP POLH PIMREG TBC1D9B DENND5A PRKCA RBM26 PARP12 ARHGEF2 IFNAR2-IL10RB SUDS3 PDS5A SAMD4B RPS29 NAMPT MOGS ARID1A RAP2A PIK3CD TGOLN2 C6orf89 VMP1 IPO5 SRSF4 CST3 BICD2 NDUFS2 SRSF11 SLC41A1 EHMT1 PNMA2 ZNF777 ZNF317 CTNNBL1 FANCD2 PTER PRMT2 ZZEF1 U2SURP POLDIP2 UBOX5 CLCN3 ARSA FEM1A TRNAU1AP DHTKD1 MRPL48 CCDC93 PPP6R3 CRBN RRP8 PIK3R4 ZNF219 DIDO1 GMPS CAMKK2 H6PD SEC16A WBP4 MTA2 CDC42SE1 SSB INTS7 CRYBG1 TMEM127 GNS COX14 FBXW2 APOL2 KDM3B GIGYF2 C6orf120 XPOT CPTP DYRK1A POP4 MGAT4A TMEM184B JADE2 PHRF1 YBEY UBE2M CBFA2T3 FIS1 GPSM3 TSPAN14 GSTM2 ZC3H7A TDP2 NGDN RBM4B SLCO4A1 MAFK SLC35B4 INPP5K SIKE1 SLC37A1 POLR1B ORC1 DBR1 YKT6 ETFDH GGNBP2 TIPIN TAF12 CHD8 MARCHF7 CBLL1 WSB1 MBTPS1 LAMP3 ZFYVE1 LPAR5 MYL5 RAD17 TMEM115 NFKB2 CARS1 HMBOX1 SERTAD2 ATP2A2 NISCH OTULIN SAP30L WNK1 CCDC92 TCF19 DPAGT1 HADH SLBP ENOSF1 SNAP23 SLC25A37 POLR2G KDM6B THRAP3 DDX17 KCTD5 MAP1S DNAJC10 RNF169 TEDC2 DUSP18 MIS18BP1 NKRF RRP15 LRRC8A GYS1 LNPK DCAF1 SLC10A3 FAM193B CCDC88C UTP3 RNH1 GALNS CCDC167 NIT1 CAMSAP1 AP5B1 SPATA2L ALKBH5 TTLL4 BID TOX4 ATPAF1 RUNDC1 DDA1 PCIF1 MARK3 TRIM35 GATAD1 B3GNT2 RTL6 HUS1 ENGASE ARIH1 HES6 SV2A SAC3D1 HOXB3 ANKZF1 CDK9 MYO19 PAN2 REXO4 RANBP2 TSTD2 GNAQ HSPH1 CAPN15 RAC1 MED1 CTNNA1 ARPC4-TTLL3 TMEM14C TM7SF2 GLMP KCTD2 KYAT3 MON1B TADA3 WDR75 RNF213 CYP26B1 LMAN2L SLC68A1 MAP4K2 IGHMBP2 DAP GFPT1 SHCBP1 NCLN HPS4 ARAF PAXBP1 PXDN PTCD1 GAS7 PXK GATD1 NAT14 KLF6 YARS2 LSM14A GGH C18orf21 ZNF146 B4GAT1 MTRFR ADPRS BRD3 RNF168 TRIM56 EP400 TBC1D15 VCF1 ILKAP POLE4 RBM5 GOSR1 LIX1L TBC1D10B FBXO44 ADD1 THAP12 SEC24B NOL11 HGH1 HLA-B TNRC6C TRIM66 NUP153 IMPA1 ELL CHMP6 USP48 SRCAP AKAP10 AP1B1 FNBP1 HMX3 SNRK SAMD1 MOCS1 GBF1 SMARCD1 EMB CSNK1A1 TM9SF4 UBXN7 RBM48 MATR3 PTPN7 TRIB2 PLEKHA8 KATNA1 MBD1 BLTP2 HNRNPA1L2 RBM39 CCNH ACAD8 EP300 CENPB CHAF1B EIF3J MTMR4 CHST10 GPANK1 TSPYL5 MTA1 GTF3A IFNAR1 KAT8 KBTBD2 PASK DESI1 DGKD RNF19A VPS11 MED29 ZNF862 WDR6 ZNF646 SF3B3 BRI3BP KDM2A EXO5 GNL3L ACIN1 KMT2A TIMELESS DGUOK METTL2A SPTBN1 PHF19 HMGN3 EVI5L IDE GGT7 SUPT5H GSPT1 RBBP8 E2F3 CKAP2 STIL TADA2B FOXO3B RMDN1 GUK1 DEDD2 RBM33 RABEP1 MEX3A TTL B9D2 LRP5 UBAC1 NFATC3 MAP3K10 USP37 MAN2B2 AP3D1 ZNF561 MYH10 CLPX BTN3A2 RSAD1 TPP1 PSPH OGFR MSANTD2 CARD11 PTRH2 ZDHHC13 SUGP2 SHMT1 PURA SREBF1 CCZ1B NAA25 RAD51AP1 RNMT B3GALT6 SLC1A4 SEPTIN11 IKZF1 PPP1R12C CCNA2 DUSP3 ARPP21 SMIM3 PPP2R2A BBIP1 LEPROTL1 PUS7 BUB1B ELK4 TMEM243 ASRGL1 G3BP2 NEMP2 TPM4 TOMM70 AP4B1 ZNF580 TBCC NCOR2 MAP3K14 TPRA1 RCC2 GORASP1 PRKAA1 DDIT3 TTK CD6 AIDA PLCG1 AK2 FYB1 EPHX2 GPN2 GABARAPL1 SNAPC4 DNMT3A TNPO1 IARS1 PRKCD CLEC11A ZNF282 NLRC3 MAPK1IP1L SNX8 ACVR1B MPHOSPH8 APTX SLC35E2B LRRFIP1 GPR107 FAR1 KLF16 RAD54L ARHGAP35 CISD3 TBCE FRMD8 KNTC1 USP42 BTN3A1 AZI2 MAST3 REEP2 CIZ1 FAT1 FAM168A PRPSAP1 RNF31 NVL TMEM185B PNPLA6 DVL3 PTPN6 AKIRIN2 MID1IP1 CUL5 PLEKHA3 MON1A KAT14 SEMA4D MDN1 SP110 GTF3C2 SRP68 AMBRA1 PPM1F CDK5RAP2 GART SH3TC1 HEATR3 LZTR1 RGMB ADCY7 SRRM2 ALDH4A1 WDR59 RSBN1 DDI2 PLEKHG2 CLPP SP3 DDIT4 CAD SCNM1 CAPRIN1 LDLRAD4 HSDL1 CCDC32 SIN3A TMEM237 NINL RBL1 CTBP1 ELOA TMEM181 RXRB LANCL2 CCDC82 NAIF1 MYADM MED10 FLYWCH1 C3orf38 SIX5 ZNF839 TRMT10C RCSD1 MARS1 LMAN1 RDH14 BRD2 LRRC14 PAFAH1B1 EFNA4 CACNB3 GNAI3 FBXL15 PRPF4 MED14 MYD88 WBP1L CD47 SERPINB8 SPRED2 CACTIN IFRD1 CYREN ADO AGAP4 DOK1 BCL2L1 PIGO RAPGEF1 OTUB1 WDR3 INTS11 B4GALT6 MTFR1L UBTF CALCOCO2 MIER2 ZGPAT SIDT2 ATF5 MCAT DGKA KANSL2 CBX2 CKAP5 ITPKB EEIG2 CIC PSKH1 OGA SLC39A6 HNRNPDL TUG1 BTAF1 AKT1 CTDP1 SLC9D1 KBTBD6 MARF1 LYSMD1 KHNYN CPSF2 GGCX EVL LSS SUPT7L FANCA URGCP-MRPS24 BUD13 GNE ZNF3 TMEM86B LIG1 LSM11 PMEPA1 CLK3 LZIC NFATC1 TFRC MECP2 DNM1 STARD3NL PBRM1 ANKRD13A NOL6 TEX2 BORA ST3GAL2 PI4KA HEMK1 PPP2R1B NUB1 ARID5B RABGGTB RBM6 NUP155 SIPA1 RFX8 POGLUT1 UBTD2 COQ10B PRRC2B NRAS ALG8 WDR33 NASP CARHSP1 ABCF3 EXO1 SNRPD1 B3GAT3 SLC1A5 ITCH RPE ZBTB45 TATDN2 LBHD1 CENPF CLINT1 XPC NOA1 CFAP298-TCP10L FBXO25 TNPO2 RPSA TCAIM STXBP1 SMC2 SNW1 TARDBP CDCA8 MAN2B1 CEBPZ REXO2 DNM1L MZB1 SHLD2 ZNF687 PACSIN2 AZIN1 ZNF195 PRRC2A KIFC1 BCAS2 CCNG1 UCK2 POLR3H CDC42SE2 GIMAP1-GIMAP5 MACF1 ZNF740 RBM15B DGKQ HCFC1 CIAO3 TMEM33 DOT1L CNOT2 JADE1 SLC39A9 CD83 CALU ZNF671 UFD1 SETD2 KIF5B ARHGAP30 OXSM PHIP TXLNG ZC3H7B DCTN5 PTGES2 EIF2A HSPD1 SPPL2B GMIP B4GALT4 ADPRM CTNNAL1 ZNF22 TBC1D2B ZNF574 NFYC ANKRD27 GATB ZNF48 NIN RIPK1 UTP20 TAF2 HECTD4 NDST1 NEMP1 RAB14 WTAP SNX19 CELF2 ABL1 TMX3 ZXDC RAB21 NR2C1 TYW2 PLEKHG4 BRMS1 GOLGA4 SLC25A19 BOD1 FBXL6 PPP1R15B BLM WDR11 UBR7 PYGB ZC3HAV1 WDR4 ZBTB14 PSMD14 ACAP3 SOD2 EXOSC2 PSIP1 ICE2 DDX21 THAP3 ANKRD16 SH3KBP1 NUDCD3 BCL9 MYO9B ZDHHC20 RPL30 MPI NAA50 KLHL7 KBTBD4 ADNP2 CREB1 CDK12 ZNF691 FOXP4 CNOT6 NCBP3 NOD1 WDR24 SLC25A22 YLPM1 ARL6IP5 STT3A BMP2K SLC9A8 RCOR1 CRAMP1 ZNF668 CTR9 POLR1F DAGLB NAXD LYRM1 PRPF3 MED8 DVL2 LIG3 MED16 USO1 ZNF783 NSD2 VIPAS39 MIA3 HJURP GRAP SMG7 IFI16 CENPL STK40 GEMIN4 FAM111A ZFYVE26 PAGR1 RPS16 CACUL1 PRPF19 USP9X TIAL1 PHAX SNX5 MAVS KIF21B RAB8B GARS1 UGGT1 TOR1AIP2 PSME2 SEC63 ELP1 NCOA6 ZSCAN2 STK4 FGFR1 TLNRD1 PMM1 MOB3A STAT1 ASAH1 CLPTM1 TRIM44 ZNF496 UBE2L3 NAP1L4 CBL WDR82 TBC1D14 AXIN1 HIF1AN ATP2B4 PRPS2 GTF2A1 KANSL3 DNAAF10 NBPF12 CSRNP2 GLG1 HMG20A PIP5K1A CEP104 USP10
Column: mbio.02214-24-s0002.xlsx-RNA-seq-Gene_name

Paper: PMC11559067
